Paper: PMC12896624
Source: Rummagene, which extracts columns of genes from supplementary tables. Genes are given as human symbols even where the study used another organism, and not in the table's order.

Column: biology-15-00225.nxml-Table_3-Gene
Genes (14): C1QB, CCL4, CCL5, CFD, CSF3, CX3CL1, CXCL8, GRIA4, LY86, NTM, S100A12, SLC13A5, SLCO4C1, VNN1
